Paper: PMC12244011
Gene lists read by software from the paper's tables and supplementary files (Rummagene). Names were converted to human gene symbols, whatever the organism studied; row order is not kept.

Column: jcav16p2857s1.pdf-1-5
Genes (7): CCL3L1, CCL4, CXCL3, CCL20, CCL3, IL1B, CXCL2

Column: jcav16p2857s1.pdf-1-Neutrophil_migration
Genes (10): LGALS3, SIRPA, CXCR4, LAG3, KMT2E, VCAN, VEGFA, NECTIN2, HAVCR2, TYMP

Column: jcav16p2857s1.pdf-2-5
Genes (6): IL1B, CCL4, CCL3L1, CCL3, CXCL3, CXCL2

Column: jcav16p2857s1.pdf-2-TNFAIP6
Genes (9): SIRPA, VEGFA, HAVCR2, NECTIN2, LAIR1, LAG3, VCAN, LGALS3, VSIR

Column: jcav16p2857s1.pdf-3-IRF5
Genes (22): IRF1, IL1B, CCR7, IRF4, CD44, CD276, ITGAV, TGFB1, CLEC7A, IL23A, KYNU, CTSA, FN1, IL4R, VEGFB, MMP14, MMP19, MMP9, CTSC, FYN, CCL20, MSR1

Column: jcav16p2857s1.pdf-3-Unnamed_6
Genes (6): CXCL3, MKI67, EGR1, C1QC, CCL20, IL1B

Column: jcav16p2857s1.pdf-10-Epi0_AGR2
Genes (8): CXCL3, CLDN10, WFDC2, CXCL2, CCL20, AGR2, SERPINA1, MMP7

Column: jcav16p2857s1.pdf-10-Neutrophils
Genes (8): CSF3R, CXCR2, PLAUR, CXCL8, OSM, IL1B, FCGR3B, S100A9

Column: jcav16p2857s1.pdf-10-CAFs
Genes (8): TAGLN, CFD, MT1A, RGS5, ACTA2, FAP, MCAM, DCN
